Paper: PMC4869529
Source: Rummagene, which extracts columns of genes from supplementary tables. Genes are given as human symbols even where the study used another organism, and not in the table's order.

Column: v1.xml-TABLE_IV-Gene
Genes (13): CD19 CD27 CD81 CR2 CTLA4 ICOS IL21 IL21R LRBA NFKB2 PIK3CD RAC2 TNFSF12
